Gene lists read by software from the paper's tables and supplementary files (Rummagene). Names were converted to human gene symbols, whatever the organism studied; row order is not kept.

Genes (366): A2M ABCC1 ACP2 ACTN1 ACTN4 ACTR1A ACTR2 ACTR3 ADAM10 ADGRL2 AEBP1 AHCY AKAP12 AKR1A1 AKR1B1 ALCAM ALDH9A1 ALDOA ALPL AMBP ANKH ANPEP ANXA1 ANXA2 ANXA3 ANXA4 ANXA5 ANXA6 AOC3 AQP1 ARHGDIA ASNS ATP1A1 ATP1B1 ATP1B3 ATP5F1A ATP5F1B ATRX BASP1 BGN BSG BST1 CACNA2D1 CALD1 CALM1 CAND1 CAP1 CAT CAV1 CAVIN1 CCDC80 CCT2 CCT3 CCT4 CCT5 CD200 CD44 CD47 CD48 CD81 CD82 CD9 CDC42 CEP95 CFL1 CHAT CHRNA7 CLHC1 CLIC1 CLTC CLU CNN3 COL12A1 COL1A1 COL1A2 COL3A1 CP CPE CPQ CRYAB CSPG4 CSRP1 CST3 CTNNB1 CTSD CXXC4 DDAH1 DGKA DLAT DLD DNA2 DNAJA1 DPP7 DPYSL2 DPYSL3 DSTN DYNC1H1 EBF1 EEF1D EEF1G EEF2 EHD1 EHD2 EHD3 EIF2B3 EIF2S3 EIF4A2 EMB ENO1 ENPEP ENPP1 ENPP3 ENTPD1 ESRP2 EZR F3 FABP5 FASN FGF23 FHL1 FLNC FLOT1 FLOT2 FN1 FNDC1 FSCN1 FSTL1 FTH1 FZD4 GAPDH GDA GDI2 GKAP1 GMPS GNAI2 GNAQ GNAS GNB1 GOLGA4 GPC1 GRID2 GRK4 GSN GSTA4 GSTP1 H1-0 H1-4 H1-5 H2AC18 H2AZ1 H3-3B H4C2 HIBADH HSP90AA1 HSP90AB1 HSP90B1 HSPA1A HSPA5 HSPA8 HSPA9 HSPB1 HSPD1 HTRA1 ICAM1 IDH1 IFITM3 IGFBP3 IL33R ILK IST1 ITGA1 ITGB1 JUP KLHL17 KPNB1 KRT10 KRT77 KRT8 LAMB2 LAMP1 LAMP2 LAP3 LDHA LEPR LGALS1 LGALS3BP LNPEP LOX LOXL2 LRRC8D LTBP2 MARCKS MDH2 MFGE8 MGAT5 MGP MITD1 MMP2 MPDZ MSN MVP MYADM MYH10 MYH11 MYH9 MYL12B MYL6 MYL9 MYO1C NCAM1 NCKAP1 NCSTN NIBAN1 NID1 NID2 NQO1 NRP1 NRP2 NT5E NUCB1 NUCB2 NUMB NXPE4 OLR1 P4HB PAFAH1B2 PARVA PCNP PCOLCE PDCD6IP PDE11A PDE1C PDGFRB PDHA1 PDIA3 PDIA6 PEBP1 PFKL PGD PGK1 PKM PLCL1 PLOD1 PLPP1 PLS3 POLR1A PPIA PRDX1 PRDX2 PRDX4 PRELID3B PRELP PRKCD PRKD1 PRSS23 PSMA1 PSMA2 PSMA3 PSMA4 PSMA5 PSMA6 PSMA7 PSMB1 PSMB2 PSMB3 PSMB4 PSMB5 PSMB6 PSMB7 PTGFRN RAB1A RAB21 RAB2A RAB6A RAB7A RAC1 RACK1 RALA RCN2 RGS8 RHOA RNF181 ROCK2 RPL11 RPL13 RPL18 RPL19 RPL3 RPL7 RPL7A RPL8 RPLP0 RPLP2 RPS2 RPS26 RPS3 RPS3A RPS4X RPS8 RPS9 RPSA RRAS RTN4 S100A11 SDC2 SDCBP SEPTIN11 SERPINE1 SERPINH1 SFRP1 SLC12A4 SLC16A1 SLC29A1 SLC3A2 SLC44A1 SLC44A2 SLC6A6 SLC7A5 SLIT3 SMC3 SOD2 SPARC SPATA32 SYNPO TAGLN TAGLN2 TAMALIN TARS1 TCP1 TEKTL1 TEP1 TFRC TGFB1I1 TGM3 THRSP THY1 TIMP2 TKT TMSB4X TNFRSF1B TPI1 TPM1 TPM3 TPM4 TPP2 TSG101 TUBB TUBB3 TUBB4B VARS1 VAT1 VCAN VCL VCP VIM VPS28 VWA1 WDR1 WNK1 XPNPEP1 YME1L1 YWHAB YWHAE YWHAG YWHAQ YWHAZ
Column: 11010_2019_3511_MOESM2_ESM.xlsx-Sheet1-Gene_names
Caption: Supplementary material 2 (XLSX 28 KB)

Genes (12): CPE CRYAB FABP5 FLOT2 FN1 LGALS1 MVP NRP2 PDIA3 SDCBP SEPTIN7 SLC16A1
Column: 11010_2019_Article_3511.nxml--Gene_names
Caption: proteins overlapped (Fig. 3) and were ranked based on intensity values (Supplementary Table). Thus, 9**1**  Exosome proteins associated with repair of SCICPEFABP5FN1FLOT2MVPSLC16A1NRP2SEPT7PDIA3SDCBPCRYABLGALS1

Paper: PMC6548868
